Paper: PMC11291698
Source: Rummagene, which extracts columns of genes from supplementary tables. Genes are given as human symbols even where the study used another organism, and not in the table's order.

Column: v1.xml-Table_1-Target_Gene
Genes (8): LCN2 CCL2 COL1A1 CCR2 TNF HAVCR1 TGFB1 TIMP1
